Source: Rummagene, which extracts columns of genes from supplementary tables. Genes are given as human symbols even where the study used another organism, and not in the table's order.

Genes (5): HAS1, POFUT2, XYLT1, GCNT3, B4GALT5
Column: 12020_2024_Article_4107.nxml-Table_3-Glycosyltransferases

Genes (200): CHPF2, MGAT4C, B3GNT7, B3GALT9, QTMAN, UGGT1, ALG9, ST6GAL1, ALG11, UGT2B7, GCNT4, B4GALT5, CSGALNACT1, XYLT1, GALNT7, B3GNT8, GLT6D1, ST6GALNAC5, MGAT4A, UGT1A10, GALNT10, UGT1A7, GLT8D1, POMGNT2, UGCG, ST8SIA2, ST6GAL2, POFUT3, B3GAT1, GYG1, PIGV, UGT1A9, GALNT15, OGT, B3GLCT, HAS3, B3GALNT2, B3GALT1, ALG3, FUT2, PYGM, MGAT5, EOGT, CHPF, B3GALT2, B4GALNT4, UGT2B15, GBGT1, A4GALT, ST6GALNAC1, B4GALT1, UGT2B4, ST8SIA4, GALNTL6, UGT2B11, UGT2A3, UGT1A3, B4GALNT3, GALNT2, POGLUT3, UGT1A1, ALG12, GALNT12, ALG1L2, GALNT18, PIGA, B4GALT4, MGAT1, ALG1, ST3GAL3, FUT3, B3GNT6, UGT3A2, GALNT5, MGAT4D, POFUT4, B3GNT4, GALNT6, GXYLT2, GLT8D2, UGT1A8, B3GALT5, ST8SIA5, MGAT3, GALNT1, C1GALT1, ST6GALNAC4, FUT8, GYG2, CSGALNACT2, UGT8, GALNT4, UGT2B10, ST3GAL1, ST3GAL2, COLGALT2, ST6GALNAC3, ST3GAL6, PYGB, GCNT7, PIGZ, MGAT5B, EXT2, UGT2B28, ALG10B, UGT2A1, ALG10, B4GALNT2, POGLUT1, GXYLT1, STT3A, POMT2, ST8SIA1, B3GALT6, GCNT1, PYGL, GALNT3, HAS1, GCNT2, FUT5, A3GALT2, B3GALT4, FUT6, EXTL3, FUT1, PIGB, ALG8, POMT1, GALNTL5, POGLUT2, POFUT1, UGT3A1, GYS2, B4GALT3, LARGE2, B3GNT9, UGT1A4, ALG2, B3GAT2, A4GNT, RXYLT1, B3GAT3, PIGM, STT3B, UGT1A6, FUT4, ALG13, B3GNT5, DPM1, UGT2B17, B4GALT2, ST3GAL4, UGT1A5, COLGALT1, UGT2A2, POFUT2, MFNG, LARGE1, ALG5, CHSY1, GYS1, MGAT2, GALNT9, XXYLT1, ST6GALNAC2, B4GALT6, ST3GAL5, EXTL2, B4GALNT1, FUT7, B4GALT7, LFNG, HAS2, RFNG, ALG14, GLT1D1, GALNT14, GALNT8, QTGAL, GALNT16, B3GNT3, ST8SIA6, XYLT2, MGAT4B, FUT9, CHSY3, POMGNT1, ABO, ALG6, GCNT3, EXTL1, ST8SIA3, UGGT2, B3GALNT1, GALNT11, GALNT17, EXT1, GALNT13, ST6GALNAC6, B3GNT2
Column: 12020_2024_4107_MOESM2_ESM.csv--sep; 12020_2024_4107_MOESM2_ESM.csv--Unnamed_1

Genes (51): ST6GAL2, ST8SIA2, ALG9, ST8SIA5, ST6GALNAC3, POGLUT2, EOGT, GXYLT1, GALNT15, B3GNT3, UGGT2, ST8SIA3, ST6GALNAC4, GALNT16, GALNT18, RXYLT1, GYS1, UGT8, B3GALT9, POMGNT1, GCNT4, B3GALNT1, ST8SIA4, B4GALT1, ST3GAL1, GALNT17, POFUT2, GXYLT2, ST3GAL2, ST6GAL1, UGGT1, GCNT7, ST3GAL5, LARGE2, GCNT1, LARGE1, ST6GALNAC1, GLT6D1, GYG1, ST3GAL6, ST6GALNAC6, XXYLT1, A3GALT2, B3GLCT, STT3A, ST8SIA6, ST6GALNAC5, B4GALNT2, COLGALT1, B3GNT8, POGLUT3
Column: 12020_2024_4107_MOESM2_ESM.csv--Unnamed_3

Genes (23): ST3GAL2, ALG14, B4GALNT4, MGAT4A, XYLT1, ST8SIA1, ST6GALNAC4, POFUT2, HAS1, GCNT3, ST8SIA5, PIGB, B4GALT5, CSGALNACT1, MGAT4B, ST3GAL5, ST6GALNAC2, PIGV, FUT8, STT3A, GCNT2, GYG1, GALNT7
Column: 12020_2024_4107_MOESM3_ESM.xlsx-Sheet1-Unnamed_0

Paper: PMC11845408
